Paper: PMC10350496
Gene lists read by software from the paper's tables and supplementary files (Rummagene). Names were converted to human gene symbols, whatever the organism studied; row order is not kept.

Column: Datasheet1.pdf-3-Unnamed_0
Genes (7): PHACTR1, CNTN3, PELI2, PIK3C2G, TUSC1, PRKCB, RYR2

Column: Datasheet1.pdf-6-AC245748_3
Genes (18): ZNF404, PSG9, ZNF222, LYPD5, ZNF428, SMG9, PLAUR, ZNF226, ZNF225, ZNF155, ETHE1, ZNF283, CADM4, ZNF235, ZNF45, CD177, XRCC1, ZNF234

Column: Datasheet1.pdf-8-SMG9
Genes (16): ZNF235, LYPD3, ZNF155, SMG9, CEACAM19, ZNF45, ZNF180, IRGQ, PLAUR, PINLYP, ZNF224, ZNF230, ZNF227, XRCC1, ZNF234, ZNF575

Column: Datasheet1.pdf-9-ZNF230
Genes (16): ZNF235, ZNF404, KCNN4, PLAUR, ZNF428, ZNF575, ZNF230, ZNF45, LYPD5, ZNF576, ZNF224, PINLYP, IRGQ, ZNF226, ZNF234, ETHE1

Column: Datasheet1.pdf-10-PLAUR
Genes (13): PLAUR, RBFOX1, ZNF576, XRCC1, ZNF155, PHLDB3, ZNF575, ZNF234, ETHE1, KCNN4, ZNF222, SMG9, PDZRN3

Column: fcvm-10-1226971.pdf-3-Affected_gene
Genes (5): RBFOX1, PLAUR, IRGQ, ZNF235, PDZRN3
